Gene lists read by software from the paper's tables and supplementary files (Rummagene). Names were converted to human gene symbols, whatever the organism studied; row order is not kept.

Genes (5): C2 C3 C4A C5 C6
Column: molecules-30-00945.nxml-Table_3-No

Paper: PMC11858290
